Source: Rummagene, which extracts columns of genes from supplementary tables. Genes are given as human symbols even where the study used another organism, and not in the table's order.

Genes (33): PREP, L1CAM, IL6, FABP5, MLPH, NDUFC1, H1-3, CXCL9, RDM1, GPD1, CXCL10, RACGAP1, TNIP1, S100A6, HNMT, PGAM1, GAL, PPCS, SCLY, H3C7, CD200, ESPL1, OASL, H3C2, PENK, GPR141, CEP68, LRG1, ISG15, LGALSL, IFIH1, RNF144B, ETF1
Column: 41598_2020_71144_MOESM3_ESM.xlsx-Figure_4c-Unnamed_3
Caption: In response to PM**2**  Supplementary table 2

Genes (77): FRK, SDC4, SFTPC, C3AR1, MAFB, ARC, GAS6, IRGC, GOT1, AIF1, TSPOAP1, TRIM29, C1QC, BAG3, THBD, IGF2BP2, BLNK, ADGRL3, FBXL18, GRHL1, ZBTB10, CFH, JDP2, HOMER1, FOLR2, TSC22D3, MMP9, C1QA, PRICKLE2, LBH, MEIS1, RUNX3, MARCO, PSD3, HSPA4L, AGO3, SCGB1A1, F13A1, LRATD2, RNF169, PBX1, ARRDC3, BASP1, FAM78B, RASSF2, ELOVL6, HSPA1A, STAB1, HSPH1, CXCL13, HSP90AA1, WWTR1, ERC2, CLEC9A, TMEM176A, DTNA, DNAJB1, LYVE1, IGFBP4, CMKLR1, HSPA2, ABCA9, LAMC1, LEPR, KRT80, ALB, CREM, PLEKHG2, AKAP5, HSPA1B, ZFP36L1, MCTP2, SLC5A3, C1QB, CD163, TMEM176B, HEPACAM2
Column: 41598_2020_71144_MOESM3_ESM.xlsx-Figure_4c-Unnamed_26
Caption: In response to PM**2**  Supplementary table 2

Genes (31): PER2, IL1B, SVBP, CCRL2, RSRP1, COL15A1, ICOSLG, FKBP5, MRPL20, EGR1, TRABD, HS3ST3B1, SEMA4B, CXCL1, ADAMTSL4, VCAM1, C3AR1, TNFAIP3, PMEPA1, CXCL2, HSPA1A, VDR, KLF2, FBP1, KSR1, SERPINE1, GPD1, HSPA1B, NFKBIZ, NFKBIA, EREG
Column: 41598_2020_71144_MOESM3_ESM.xlsx-Figure_4d-Unnamed_4
Caption: In response to PM**2**  Supplementary table 2

Genes (25): ZBTB32, RAPH1, PTGIR, FAM20C, ARRB1, RGS2, MARCO, CIRBP, GTF2H5, ALDOC, CXCR1, HES6, CD180, FSTL1, TRIAP1, KIF22, CALCRL, ARHGAP19, CD200, TMEM80, SLC37A3, HAUS3, ETF1, BHLHE41, EMC2
Column: 41598_2020_71144_MOESM3_ESM.xlsx-Figure_4d-Unnamed_27
Caption: In response to PM**2**  Supplementary table 2

Genes (447): PLEKHO1, RNF19B, HSPA2, KDM6B, HCAR2, NFATC2, MED13, ARC, TRAF1, NOD2, ZUP1, CHORDC1, EGR3, MSR1, IL1A, DHX40, FASTKD5, TPPP, VPS13B, MAP3K8, MMP9, HERC1, PDGFB, HNRNPH1, SLAMF7, CASP4, STK35, RASSF2, SMCR8, CD163, KSR1, CXCL2, KDM7A, MAFF, PHLDA1, LBH, EPSTI1, GFOD1, SERTAD1, ID3, IFRD1, GPR132, FILIP1L, ZSWIM4, LENG8, H4C16, SLC25A25, TET3, LBR, THAP2, MARF1, JUN, P2RY10, BCL6, RABGEF1, HK2, SPATA13, PRKRIP1, ADAM30, AIF1, PHLDB1, TNF, SPAG9, CLCF1, LUC7L, CLEC1A, PEAK1, ARRB1, PF4, IL10RA, CLEC4D, ALB, HSPH1, GRK3, PTPRO, GPR65, SDE2, GRHL1, ATAD2B, ARHGAP22, RELB, ST8SIA4, FOXN2, TXNRD1, HAUS6, ATF4, RALGAPA1, AUH, POLK, AHDC1, UBR4, IER2, ZFP36L1, EGR1, WSB1, ARHGEF3, ZC3H12A, SLC11A1, ARL4D, PLD4, KMT2D, TNS3, ZSWIM6, F10, BTG1, VWCE, ELL2, PNISR, TOP1, CLEC4E, NOP2, PLK2, ETS2, CLK1, YTHDC1, NUPR1, THAP6, ERRFI1, ITGAM, NFKBIA, AKNA, ZBTB10, STX11, S1PR1, EHD1, FAM43A, KCTD12, RASGEF1B, HSP90AA1, RFX2, H3-3B, CSRNP1, ARRDC3, ICAM1, RBPJ, ARID4A, TTC39C, NFKBIB, GDF15, STIP1, LY86, LRRK1, CD93, REL, CDKN1A, UBE2S, CCRL2, NUFIP2, BRF2, CXCL13, SNX29, RSRP1, INTS6, CDC42EP2, CXCL1, PAXBP1, ANTXR2, MAT2A, CRTC3, SLC20A1, CCR2, SGMS1, ACER3, PLEK, SRGN, IL6, MADD, HSPA4L, EID3, TLR9, POLG, KMT2C, SUPV3L1, VPS13D, EIF1, PMP22, PLBD1, TENT5C, BDP1, NFKBID, SDC4, CREB1, ELOVL6, BASP1, IRF1, NEMP1, GABPB1, C1QC, SLC5A3, MTMR12, JOSD2, NTMT1, PLAU, CD86, MDN1, PHLPP1, TBC1D4, MAF, HSPA8, GPR84, ZFP36, FLRT3, KRT80, MAFB, LYVE1, ALPK1, STARD8, FAM53C, CDK12, DUSP2, CABYR, SIRT1, CD14, IER3, MCL1, TMEM88, IL1RN, TMEM176B, ZFAND2A, PLA2G7, FBXL18, TUBB6, TAF7, NFKB2, PCF11, BBS10, RSRC2, CLEC2D, INTS6L, RBM38, INO80D, DONSON, DENND4A, CMKLR1, TET2, GTF2B, CFH, CSF1R, LIF, DGKD, SKIL, TSPOAP1, GAS7, KATNA1, NSMF, DNAJB1, ZBTB40, STAB1, PROZ, SLC7A11, BCL2L11, SOCS3, OSGIN2, PSD3, CKAP2L, TRRAP, CCNL1, UBR5, C5AR2, NEURL3, EREG, HMGCR, CCNG2, PDE1B, TGIF1, FBF1, LRIF1, RAB11FIP1, DNAJB4, MAPK8IP3, CCL2, C1QA, ZFYVE9, NFKBIZ, SOWAHC, MYCBP2, HOMER1, MARCKSL1, MAP3K14, FAM133B, BIRC3, RASA2, PRKAB2, DUSP16, TRIM65, MDM2, PTAFR, C1QB, C3AR1, CCNL2, EGR2, CCDC163, TPPP3, PELI1, BLNK, CDKN1B, CD83, TAF4B, INTS8, HSPA1B, NR4A1, MAPKBP1, UBC, AKAP8L, FAM193B, ETV3, HSPA5, RAB20, APOE, EEIG2, VCAM1, AREG, RUNX3, UCK2, CFLAR, AGO3, IGFBP4, NFE2L2, PDE4B, FGL2, THBS1, SLFN5, NFKB1, DNAJB9, SLC9A9, MRPL38, CRY1, ARL5B, MALT1, LUC7L3, LRRC63, PMAIP1, IFITM3, CDC42BPG, NBEAL1, ADGRE5, KMT2A, JARID2, EFNA2, DNAJA1, BRD2, GAS6, HEXIM1, PLEKHG2, CDS2, SEMA4D, SRXN1, MFSD6L, GLS, CITED2, IL21R, MEAK7, SWT1, PVR, ZMYM2, TRA2A, HNRNPC, RRAD, CCDC15, PIM1, HERC2, SERPINE1, NFAT5, TFRC, CD69, MSANTD1, ITSN1, GCH1, HMOX1, HEPACAM2, SREK1, CNN2, UGCG, CHKA, ZFC3H1, IRAK2, CXCL3, CYB5D1, TDP2, INSIG1, ZC3HAV1L, CCNT1, BTG2, PPP1R15A, SLC39A12, ARGLU1, IGSF9, IL1B, PPP1R10, TRPS1, HIVEP2, PTGS2, ORAI2, KLF6, F13A1, RAB3A, BAG3, TNFAIP3, TREX1, EMP1, MEF2C, FKBP4, MAP4K2, KCTD21, MXD1, CXCL16, NKTR, ARID5A, HSPA1A, CHD3, HERPUD1, APH1B, ABCA9, NFKBIE, TIGD3, IRGQ, SEC14L2, MARCKS, NLRP3, ATP8B4, SMG1, STARD9, MTUS1, SGK3, PID1, RGS10, DAND5, HILPDA, UCP1, CISH, CCL4, GADD45B, BCL3, SOD2, SLC25A37, CEP83, CBX4, FYB1, ICOSLG, JUNB, SQSTM1, TRAF3, EMB, UTRN, IGSF6, PNRC1, ITGA5
Column: 41598_2020_71144_MOESM3_ESM.xlsx-Supplementary_Fig_6c-Unnamed_4
Caption: In response to PM**2**  Supplementary table 2

Genes (365): HIC2, MYRF, PHLDA3, KLHL5, AP2S1, MEGF9, DUSP6, TRIM6, LIPA, MBNL3, CPT1A, H4C12, CD63, SDC3, PSMA5, GNGT2, TUBB4B, CPEB1, H6PD, HR, MAD2L1BP, ESRRG, GPT2, SLC1A3, TRAPPC6A, MR1, NPTXR, BMI1, ARMC5, ABHD5, B3GNT3, GYS1, MDP1, ZKSCAN7, GIPC1, PPP1R14B, BCL9L, RTL6, UBE2C, FZD8, NUBP2, MIF, CIAO2A, MRPL41, H3C2, PPCS, ISCU, ESPL1, ABHD17C, PGAM1, SLC41A2, FOXM1, ADO, FARSB, SREBF1, TOP2A, SIGLEC1, TBC1D2, PTGIR, SPNS1, KCNK5, EEPD1, ACOT1, ACTN1, NCLN, SLC35H1, PPP1R3B, PLPP3, CTSK, H2BC3, HES6, AHNAK2, RNF144B, TMED2, CBR3, PGD, ANPEP, ID1, RASEF, SPP1, MRPS34, MCM4, H2AC15, HMCN1, PLD3, PCTP, NR1D1, TCAF1, PXMP4, EPAS1, PROM1, COLEC12, MAN2B2, HPCAL1, VPS18, NCEH1, PCYOX1, TPX2, OAF, RNASE6, CTSZ, NAGLU, RAB2A, SCAMP2, FAM20C, MFGE8, SYDE2, ENPP1, H2AC8, TPBGL, SLC39A2, TMEM42, ALDH1B1, TMEM120A, KIF22, TMEM64, VAT1, MRPL36, RNF157, MGAT1, CD276, NHLRC3, MPP7, C1QBP, SESN2, FZD7, CDH1, CHPF, CHPF2, LRG1, SLC39A11, NAGK, FABP5, PKIG, TUBA1B, GPRASP3, SH3GLB2, NUAK2, HLX, SLC48A1, RHBDD1, BCAM, GPR157, FAM171A1, RACGAP1, ACOT2, SCLY, MARCO, CXCR1, LIPH, CSF2RA, RAB29, CDC42EP3, TMEM151A, B3GNT7, CRYL1, MPC2, MCM6, CD164, GRAMD1B, ARL11, HAUS4, TAB3, VTI1A, ANLN, PARP10, ALOX5, NCDN, GNA12, LASP1, MPDU1, MCM3, GPCPD1, H3C3, NDUFA1, CEP76, REEP5, DPAGT1, TUBA4A, GPD1, ETFB, ATP6V0D2, NXT2, H2BC15, AP5S1, NUCKS1, KAT6B, GNS, LY75, TRIM27, GRN, AURKAIP1, ADCY3, TGFBR2, GNG12, TRIM62, FAM20B, RRM1, COL4A1, LRRC8B, FADD, TANC1, PLBD2, SEC22C, SLC35F6, CYB561, SFXN3, CRLF2, SLC75A1, YIF1B, HSDL2, PLA2G2D, APH1A, GPNMB, CH25H, PHF13, MACO1, BCL2L1, H2AC4, TMEM41A, ACAP1, LPL, RRP12, HDAC6, BHLHE41, SPTLC1, GDPD1, S100A1, SRP9, MLPH, PRMT6, PRR11, MICAL1, CPT2, SLC25A1, TTYH2, NR1D2, CIRBP, LRRC40, H2BC9, CMBL, TMEM86A, TMEM115, PEX11A, TRNAU1AP, MCM2, CRAT, SLC35B4, PRKAR2B, EPOR, CCNY, TRMT61B, ABHD2, JAGN1, PARVG, SCD, CLDN1, TUBB, TRMT6, COLGALT1, PCCB, CD68, H1-5, CORO2B, HOOK1, POLH, PHF12, NCOA4, STK39, EMC2, DAP, ATP13A2, LGALS3BP, CD300LF, ERGIC1, RNF26, H3C1, SLC66A3, COA5, GSR, SLC30A4, EXOSC4, CHPT1, PPP2R1A, H4C6, ABCG2, MRGPRE, SEPHS2, BCKDK, CDKN2B, H3C11, CREG1, FABP4, RBM3, H2AC6, ASF1B, GCA, ABHD12, ATP6V1B2, TXNDC15, PLA2G15, CD200, TUSC1, WDR6, REM1, SCD5, ACSL1, FEN1, ARL2BP, KIF23, PSMD3, GALNT3, MREG, PDK1, FSTL1, EIF2B2, CYB5R3, IFT27, CCNA2, UFC1, FGF1, ADPRS, PGP, ENPP5, COL4A2, TECR, SLC61A1, H3C7, CIB2, SLC16A1, HADH, PREP, UHRF1, PPIL1, BLOC1S3, FLOT2, FKBP5, DARS2, RUSC2, TMEM168, DDX42, PHF5A, UNG, GLTP, SH3BGRL2, PDK4, MKI67, SLCO2B1, HVCN1, ACBD5, MAGEE1, KCNH4, ERMP1, CLN6, H3C4, NAGPA, GSTM1, MIEF2, ECD, NEK6, NAA40, TXNIP, MED22, H1-3, MAMDC2
Column: 41598_2020_71144_MOESM3_ESM.xlsx-Supplementary_Fig_6c-Unnamed_28
Caption: In response to PM**2**  Supplementary table 2

Genes (7): TLR4, CD68, TLR2, CD200, CCR2, ARG1, CCR5
Column: 41598_2020_71144_MOESM1_ESM.xlsx-Primer_sequence-Gene
Caption: Fisher Scientific in the dark, cells were washed again and incubated with FcBlock (anti-mouse CD**1**)  Supplementary table 1

Paper: PMC7462977
